Gene lists read by software from the paper's tables and supplementary files (Rummagene). Names were converted to human gene symbols, whatever the organism studied; row order is not kept.

Genes (9): CCL20 DEFB4A IL17A IL36G LCN2 S100A12 S100A7 S100A8 S100A9
Column: 41419_2021_4284_MOESM6_ESM.docx-0-IL22
Caption: peroxidation pathway was obtained from the GO database (http://geneontology.org/page/go-database). The major genes in the Th22/Th**1**  Supplementary Table

Paper: PMC8551323
